Paper: PMC11235142
Source: Rummagene, which extracts columns of genes from supplementary tables. Genes are given as human symbols even where the study used another organism, and not in the table's order.

Column: tvst-13-7-7_s005.xls-MC_Table-Müller_Cells
Genes (30): ARL2BP, ASRGL1, BBIP1, CCT2, CLRN1, COL2A1, COL9A1, CRB1, EFEMP1, ENSA, ESPN, HMX1, ITM2B, KCNJ13, MKKS, MTTP, NDP, NR2F1, OFD1, PEX2, PGK1, PPT1, PRPF6, RDH11, RGR, RLBP1, SNRNP200, SPARC, TIMP3, USH1C

Column: tvst-13-7-7_s006.xls-RPE_Table-RPE
Genes (27): ABCA4, ACBD5, ACO2, BEST1, CDH3, CFH, CNGB3, CYP4V2, EFEMP1, ENSA, HTRA1, ITM2B, KCNJ13, LRAT, OAT, OTX2, PLA2G5, PPT1, RDH11, RDH5, RGR, RLBP1, RPE65, SEMA4A, SPARC, TIMP3, TRPM1
